Paper: PMC4582905
Source: Rummagene, which extracts columns of genes from supplementary tables. Genes are given as human symbols even where the study used another organism, and not in the table's order.

Column: supp_2.5.e154_Table_e-2.xls-Allelic_association_analysis-Gene_symbol
Caption: Data Supplement
Genes (170): ABCC12, ABCC3, ADAM12, ADAR, AKT1, ARHGEF2, ATF3, AXL, BCL10, BCL2A1, CARD8, CASP8, CBL, CCL20, CCL4, CCR9, CD14, CD80, CD83, CHUK, CSRNP1, CXCL1, CXCL2, CXCL3, CXCL8, CYLD, DUSP2, FADD, GABRA1, GABRA2, GABRA3, GABRA4, GABRA5, GABRA6, GABRB1, GABRB2, GABRB3, GABRE, GABRG1, GABRG2, GABRG3, GABRQ, GABRR1, GABRR2, GABRR3, GLRA2, GLRA3, GLRB, GRIA1, GRIA2, GRIA3, GRIA4, GRID1, GRID2, GRIK1, GRIK2, GRIK3, GRIK4, GRIK5, GRIN1, GRIN2A, GRIN2B, GRIN2C, GRIN2D, GRIN3A, GRIN3B, GRM1, GRM4, GRM6, GRM7, GRM8, H1-0, HERC5, HGS, HSPA4, IFI27, IFI44L, IFI6, IFIH1, IFIT1, IFIT2, IFIT3, IFNAR1, IFNAR2, IKBKB, IKBKE, IL17RB, IL1A, IL1B, IL1RN, IL24, IL6, IL6ST, IRAK4, IRF3, IRF5, IRF9, ISG15, ITCH, ITGA3, JAK1, JUND, LCK, LILRB1, LY6E, LY96, MALT1, MAP3K1, MAP3K14, MAP3K7, MAPK14, MAVS, MERTK, MXD3, MYD88, NFKB1, NFKBID, NOD2, OAS1, OAS2, OAS3, OASL, PEDS1, PEDS1-UBE2V1, PELI3, PIK3CG, PIN1, PTGS2, PTPN11, PTPN6, PTX3, RELA, RHOA, RIPK1, RIPK2, RIPK3, RSAD2, SARM1, SIGLEC1, STAT1, STAT3, STAT4, STAT5A, STUB1, TAB1, TAB2, TAB3, TANK, TBK1, THBS1, TICAM1, TICAM2, TIRAP, TLR3, TLR4, TMED7, TNF, TNFAIP3, TNFAIP6, TNFSF14, TNFSF9, TOLLIP, TRAF6, TRAM1, TYK2, TYRO3, UBE2E2, UBE2N, UBE2V2, ZNF454

Column: supp_2.5.e154_Table_e-1.xls-List_of_SNPs_and_probes-locus_name2
Caption: Data Supplement
Genes (178): ABCC12, ABCC3, ADAM12, ADAR, AKT1, ARHGEF2, ATF3, AXL, BCL10, BCL2A1, CARD8, CASP8, CBL, CCL20, CCL3, CCL4, CCR9, CD14, CD80, CD83, CHUK, CSRNP1, CXCL1, CXCL2, CXCL3, CXCL8, CYLD, DUSP2, FADD, GABRA1, GABRA2, GABRA3, GABRA4, GABRA5, GABRA6, GABRB1, GABRB2, GABRB3, GABRE, GABRG1, GABRG2, GABRG3, GABRR1, GABRR2, GLRA1, GLRA2, GLRA3, GLRB, GRIA1, GRIA2, GRIA3, GRIA4, GRID1, GRID2, GRIK1, GRIK2, GRIK3, GRIK4, GRIK5, GRIN1, GRIN2A, GRIN2B, GRIN2C, GRIN2D, GRIN3A, GRIN3B, GRM1, GRM4, GRM6, GRM7, GRM8, H1-0, HERC5, HGS, HSPA4, IFI27, IFI44L, IFI6, IFIH1, IFIT1, IFIT2, IFIT3, IFNAR1, IFNAR2, IKBKB, IKBKE, IL17RB, IL1A, IL1B, IL1RN, IL24, IL6, IL6ST, IRAK1, IRAK4, IRF3, IRF5, IRF7, IRF9, ISG15, ITCH, ITGA3, JAK1, JUN, LCK, LILRB1, LY6E, LY96, MALT1, MAP3K1, MAP3K14, MAP3K7, MAPK14, MAVS, MERTK, MXD3, MYD88, NFKB1, NFKB2, NFKBID, NFKBIZ, NOD2, OAS1, OAS2, OAS3, OASL, PEDS1, PEDS1-UBE2V1, PELI3, PIK3CG, PIN1, PTGS2, PTPN11, PTPN6, PTX3, RELA, RHOA, RIOX2, RIPK1, RIPK2, RIPK3, RSAD2, SARM1, SIGLEC1, SOCS1, SOCS3, STAT1, STAT3, STAT4, STAT5A, TAB1, TAB2, TAB3, TANK, TBK1, THBS1, TICAM1, TICAM2, TIRAP, TLR3, TLR4, TMED7, TNF, TNFAIP3, TNFAIP6, TNFSF14, TNFSF9, TOLLIP, TRAF3, TRAF6, TRAM1, TYK2, TYRO3, UBE2E2, UBE2N, UBE2V2, USP18, ZNF454
